Paper: PMC9563764
Gene lists read by software from the paper's tables and supplementary files (Rummagene). Names were converted to human gene symbols, whatever the organism studied; row order is not kept.

Column: 13073_2022_1119_MOESM1_ESM.xlsx-Table_S5-List_of_CGC_genes_of_four_cancer_types
Caption: We obtained PPIs from **1**  Additional file 1: Table S1. Information of protein-protein (PPI) included in this study. Table S2. Summary of data sets analyzed in this study. Table S3. Summary of 12 gold standard data sets. Table S4. The degree of genes in the GPCM. Table S5. List of CGC genes of four cancer types. Table S6. GSEA enrichment results of RS or |log2FC| for CGC genes. Tables S7-S14. Significant (FDR < 0.01) pathways identified by CTpathway for GEO COAD, TCGA COAD, GEO LIHC, TCGA LIHC, GEO LUAD, TCGA LUAD, GEO OV, TCGA OV. Tables S15-S18. Comparative results show significant KEGG pathways identified by CTpathway with other methods from GEO LUAD, TCGA LUAD, GEO OV, TCGA OV data. Table S19. Significant (FDR < 0.01) KEGG pathways for GEO OV data only identified by CTpathway. Table S20. EMT genes in the top 100 of RS rank list
Genes (77): TBL1XR1 EPHA3 PMS1 DCAF12L2 LEPROTL1 BCL9L APC LARP4B POLD1 TCF7L2 SETD1B WDCP BAX PTPRT PIK3R1 TGFBR2 RAD21 MAP2K4 PRPF40B MAX SMAD3 PIK3CA ARHGAP5 CTNNB1 MACC1 SRC ROBO2 ERBB3 FBXW7 RAD17 EP300 SIRPA BRAF FBLN2 PMS2 GLI1 ZMYM3 USP44 NTHL1 MSH6 QKI HIF1A ARHGEF10 ZNRF3 SALL4 PRDM2 RSPO2 EPHA7 MAP2K1 POLG SMAD2 VTI1A MDM2 SFRP4 MUTYH PTPRK MLH1 CNBD1 BAZ1A PCBP1 KRAS AKT1 FAT3 SMAD4 CUX1 AXIN1 TP53 EIF3E MSH2 STAG1 B2M GRIN2A UBR5 DCC POLE RSPO3 AXIN2

Column: 13073_2022_1119_MOESM1_ESM.xlsx-Table_S5-Unnamed_1
Genes (15): APC ARID1B AXIN2 SMAD2 CTNNB1 PRKACA AXIN1 DNAJB1 MACC1 CASP8 ARID2 PTPN13 HNF1A IL6ST FAT4

Column: 13073_2022_1119_MOESM1_ESM.xlsx-Table_S5-Unnamed_2
Genes (59): AKT1 MB21D2 EGFR BRAF N4BP2 RAD21 SDC4 CCDC6 FGFR2 DDR2 TPM3 NKX2-1 EPHA3 SOX2 CPEB3 KEAP1 TPR CSMD3 TP53 HIF1A PTPRT CUL3 CD74 EZR GRIN2A ERBB2 KDR RBM10 GPC5 BIRC6 ERBB4 MAP2K1 BAP1 ROS1 ARAF KIF5B ZNF479 RFWD3 STRN NRG1 NFE2L2 PTPRD SLC34A2 EED SMARCA4 KRAS EML4 LEPROTL1 PIK3CB DROSHA USP44 HIP1 RET ALK TP63 PTPN13 STK11 MAP2K2 LRIG3

Column: 13073_2022_1119_MOESM1_ESM.xlsx-Table_S5-Unnamed_3
Genes (34): BRCA1 ERBB2 STK11 ARID1A AKT1 PMS2 LRP1B PRDM2 BARD1 PPP2R1A BRAF BRCA2 CTNNB1 MSH2 PIK3R1 FOXL2 PPM1D CCNE1 ATR FES CASP3 MAPK1 ARID1B CSMD3 RNF43 PTK6 GOPC MSH6 EIF1AX PMS1 CDK12 ROS1 MLH1 AKT2

Column: 13073_2022_1119_MOESM1_ESM.xlsx-Table_S20-Unnamed_1
Genes (36): CTHRC1 ACTG2 EDNRA SRC MMP2 SP1 FN1 TIMP3 MMP11 TP53 SFRP2 CDH11 LOX MYC EGFR VCAN COL8A1 ADAM12 CXCL12 TRIM28 ACTA2 SERPINF1 CD36 GREM1 SNAI2 ESR1 POSTN CYP1B1 SPARC IGF1 GJB2 PRRX1 EFEMP1 SERPINE1 CXCL14 NUAK1

Column: 13073_2022_Article_1119.nxml--Gene_symbol
Caption: to calculate a crosstalk effect matrix, C, which exploits the complete network topology (Fig. **2**)  The representative 10 genes with high RS and low |log2FC| value in LUAD (GSE116959)TRIM28APPSP1GRB2PPP1CAPOT1ESR1MYCCDK2EGFR
Genes (7): TRAT1 MYC APP EGFR TFF2 PPP1CA ESR1
